Gene lists read by software from the paper's tables and supplementary files (Rummagene). Names were converted to human gene symbols, whatever the organism studied; row order is not kept.

Genes (198): SOX4, SETDB2, ARID3A, HMGB2, PLAGL1, RXRA, E2F7, AFF1, EOMES, NCOR2, BCL6, LRRFIP2, MIS18BP1, CASZ1, XBP1, BHLHE41, TCF19, TCF12, DMRTA1, RBPJ, TFDP1, FOXD2, NPAS2, KLF9, EPAS1, FOS, SETBP1, MYB, ZNF382, MEIS3, ATF5, ERF, FOXO1, VDR, ZBTB38, IRF6, OSR2, ELK4, KLF2, ZBTB32, HIVEP1, ZFP41, E2F3, IRF5, HIC1, VAX2, PRRX1, LEF1, POU6F1, PMS1, HOXB4, MXD1, ATF4, TSHZ3, EGR1, BATF, TEAD1, ZXDB, ZSCAN12, MXD3, IRF7, MEF2D, ZNF23, STAT5A, L3MBTL3, MYBL1, EGR2, BACH2, TRPS1, ID3, CEBPD, TBX21, ZNF511, NFIL3, ZMAT1, SMAD1, NFIA, EGR3, SP140, MAF, NFAT5, HIVEP3, FOXM1, JDP2, HEY1, IRF1, AHR, FOXP1, ZBED3, ZFHX3, ATMIN, BCL6B, PRDM5, TCF4, RORA, ZNF750, PBX3, WDHD1, BCL11A, TULP4, RERE, SMAD3, ZBTB10, BHLHE40, ZFP90, OVOL2, IRF8, GFI1, SPI1, ETF1, CDKN2AIP, ZEB2, IRF4, FOSL2, THRB, RARG, NR1D2, SIX5, CREM, CREB3L2, PRDM15, ZEB1, TFDP2, BACH1, PBX4, ZNF467, MYC, PLEK, KCNH8, TCF7, PAX9, CARF, KLF8, ETV5, NFE2L2, ZBTB25, ZNF260, MXI1, GATA3, TRERF1, GTF2IRD1, ID2, ZFP1, NR3C1, IKZF2, CSRNP1, REPIN1, NR2F6, TCF7L1, E2F8, TOX, NR4A2, ZNF76, ETV3, ZIK1, HIF1A, KLF7, ARNT2, AFF3, LITAF, MAFG, HEYL, GMEB2, TF, MSC, IKZF4, GRHL1, HMGXB3, MEF2C, KLF10, THRA, PLSCR1, IKZF3, SPIB, MYBL2, PRDM16, NR4A3, CARHSP1, JAZF1, STAT3, ZNF208, NFATC1, FOXP3, OTX1, TFAM, TCF7L2, ARID5A, TOX2, ELK3, NR4A1, SATB1, NFE2, BRIP1, ZNF22, GLIS1, HMGB3, PRDM1, TSC22D1
Column: 41467_2026_77730_MOESM3_ESM.xlsx-TPM_TFs_exh_cond-Expression_values_normalized_Transcript_per_Million_-TPM_of_197_dysfunction-associated_TFs_in_activated_and_exhausted_T_cells_COMBINED; 41467_2026_77730_MOESM3_ESM.xlsx-DICE-Expression_values_normalized_Transcript_per_Million_-TPM_of_197_dysfunction-associated_TFs_in_activated_and_exhausted_T_cells_DICE

Genes (197): ZNF23, TBX21, DMRTA1, ZFP90, RERE, PRDM1, NFE2L2, RORA, VAX2, SPIB, FOXD2, AFF3, ID3, BRIP1, ZNF76, EGR3, NR1D2, SIX5, MIS18BP1, ARID5A, LRRFIP2, AHR, EGR1, CARHSP1, NR4A3, ZXDB, KLF10, ZIK1, TCF12, BHLHE41, IRF6, BHLHE40, TCF7, MXD1, POU6F1, KLF7, HIVEP3, PLEK, IKZF3, MAF, ZFP41, HMGB2, AFF1, NR2F6, SP140, ZNF750, LEF1, ELK3, GRHL1, GATA3, PLSCR1, KLF8, HOXB4, ZNF260, MXI1, BCL6B, SETDB2, ETV5, PRDM5, ATMIN, ZMAT1, CEBPD, KCNH8, FOXP1, ZEB1, MEIS3, ARID3A, BATF, FOS, PRDM16, EGR2, PBX3, PAX9, BACH2, JDP2, TFAM, EPAS1, ZNF382, RARG, MSC, XBP1, ZBTB38, TOX2, ETV3, NFAT5, ZNF22, ATF4, ZFHX3, TCF7L2, HMGB3, MXD3, JAZF1, BCL6, VDR, TFDP1, ARNT2, OVOL2, THRB, GTF2IRD1, NFIL3, HIC1, ZBTB25, TEAD1, FOXO1, PRRX1, TRPS1, NR4A1, ATF5, SMAD1, REPIN1, MEF2D, ID2, NFE2, ETF1, ZNF511, SETBP1, CREB3L2, TCF4, IKZF2, MEF2C, ZFP1, NCOR2, TRERF1, E2F3, CDKN2AIP, THRA, BACH1, PBX4, CSRNP1, L3MBTL3, LITAF, GMEB2, GFI1, E2F7, FOXM1, ZSCAN12, MYB, CASZ1, KLF2, SMAD3, IKZF4, ELK4, MYBL1, TFDP2, IRF1, ZNF467, ZBED3, NPAS2, RBPJ, IRF7, TSHZ3, WDHD1, HEY1, HIF1A, TULP4, SOX4, HEYL, IRF8, STAT3, TCF19, IRF5, PMS1, CARF, BCL11A, CREM, FOXP3, NR3C1, EOMES, RXRA, NR4A2, OSR2, ERF, E2F8, HMGXB3, MYBL2, ZNF208, ZBTB10, NFATC1, STAT5A, TOX, TSC22D1, SPI1, MYC, GLIS1, IRF4, NFIA, ZEB2, ZBTB32, PRDM15, FOSL2, HIVEP1, MAFG, OTX1, SATB1, PLAGL1, KLF9, TCF7L1
Column: 41467_2026_77730_MOESM3_ESM.xlsx-JUNE-Expression_values_normalized_Transcript_per_Million_-TPM_of_197_dysfunction-associated_TFs_in_activated_and_exhausted_T_cells_JUNE; 41467_2026_77730_MOESM3_ESM.xlsx-LIBLAU-Expression_values_normalized_Transcript_per_Million_-TPM_of_197_dysfunction-associated_TFs_in_activated_and_exhausted_T_cells_LIBLAU; 41467_2026_77730_MOESM3_ESM.xlsx-WHERRY-Expression_values_normalized_Transcript_per_Million_-TPM_of_197_dysfunction-associated_TFs_in_activated_and_exhausted_T_cells_WHERRY

Genes (6): NR4A2, MAF, IKZF2, GATA3, BATF, EOMES
Column: 41467_2026_77730_MOESM4_ESM.pdf-16-Unnamed_1

Paper: PMC13677741
